Paper: PMC10524768
Source: Rummagene, which extracts columns of genes from supplementary tables. Genes are given as human symbols even where the study used another organism, and not in the table's order.

Column: v1.xml-Table_3-Gene
Genes (13): XRCC5, NBN, XRCC6, XRCC4, PRKDC, ATP23, LIG4, RAD50, POLB, ATM, WRN, NHEJ1, MRE11
